Paper: PMC12026306
Source: Rummagene, which extracts columns of genes from supplementary tables. Genes are given as human symbols even where the study used another organism, and not in the table's order.

Column: cimb-47-00256.nxml-Table_A1-Unnamed_0
Genes (37): PPIA, RHOA, ALB, PFN1, MFGE8, CCT3, FLOT1, TSG101, CD81, PTGFRN, TUBA1B, EZR, NT5E, RAB1A, LDHA, CD9, HSPA5, SLC3A2, RAB5C, GNB1, CD44, ICAM1, ANXA11, ACTG1, ATP1A1, CLIC1, GDI2, VCP, ANXA5, H4C1, ITGB1, EEF2, RAC1, TPI1, TFRC, HSP90AA1, YWHAG

Column: cimb-47-00256.nxml-Table_A1-Source
Genes (38): KPNB1, PTGFRN, CCT5, FN1, FLOT1, ALDOA, GNAI2, PDCD6IP, BSG, H4C2, TSG101, HSP90AB1, YWHAB, CD81, PGK1, LDHB, CD163, YWHAZ, THBS1, ACTN4, HSPA8, MSN, STOM, GNB2, RAN, TUBA1C, CLTC, ANXA6, SDCBP, RAB7A, CD63, ANXA2, RAB5A, FASN, YWHAH, EHD4, CDC42, PRDX1

Column: cimb-47-00256.nxml-Table_A1-Gene_Name
Genes (42): MME, H4C14, ANXA4, NT5E, GNAS, RAB5B, CD9, CCT2, SLC16A1, RAP1B, AQP5, ARF1, EPCAM, FLNA, ITGA6, CD63, PDCD6IP, ATP6V1A, TKT, LAMP2, CFL1, GSN, POU5F1, HSPA1A, VCAM1, PKM, RAB8A, YWHAQ, TUBA1A, LGALS3BP, RAB14, A2M, YWHAE, EEF1A1, FLOT1, TCP1, GAPDH, AHCY, ENO1, UBA1, PRDX2, ANXA1

Column: cimb-47-00256.nxml-Table_A1-Citation
Genes (26): CHMP1A, CHMP4C, PTEN, TP53, AGO2, TGFB1, RAB35, VPS4B, ITGB3, ACLY, SDCBP2, CHMP4B, PLD2, CD81, VPS37B, RAB11A, CD8A, VPS4A, STX4, SMPD3, LRRK2, IL6, BAG6, PROM1, CERK, PODXL

Column: cimb-47-00256.nxml-Table_A1-Unnamed_4
Genes (6): POU5F1, CD63, CD9, ACTB, TSG101, ITGB1

Column: cimb-47-00256.nxml-Table_1-Citation
Genes (8): ANXA2, RAB27B, CD81, VPS37B, RAB22A, SDCBP2, RAB5A, CHMP4C
